Source: Rummagene, which extracts columns of genes from supplementary tables. Genes are given as human symbols even where the study used another organism, and not in the table's order.

Genes (128): AKT1, MFAP1, ENTPD5, SPTB, SSRP1, SMPD1, MEIS2, F2, RYR3, HBE1, DOCK1, GABRB3, SRSF5, SLC17A6, CSTF3, PTPRJ, BRSK2, RPL10L, CALM1, PALS1, TJP1, NRXN3, RRM1, PSMC3, SNAP23, DENND2B, GABRA5, PELI2, SOX6, PSMA3, FOLR3, FUT8, GREM1, PPP1R8, NKX2-1, FOLH1, UCP2, STRN3, MYOD1, MYH7, JAG2, CCNK, ZFP36L1, DGKZ, RPS29, LGR4, NAV2, PSEN1, CTNND1, CAT, PRKD1, MIA2, HSP90AA1, CPSF2, SNW1, EIF2B2, PPFIBP2, NUMB, CAPN3, TUB, FADS1, BMAL1, OSBP, AIP, RGS6, FGFR2, FLRT2, NRCAM, SRP14, LDHA, THBS1, WNT4, AMPD3, GTF2A1, BCL11B, BRF1, HSPA2, CCND1, ILK, RAG2, UNC93B1, RAD51, CKB, IGF2, MEOX2, IFRD1, PAX6, SSTR1, CHRNA7, API5, VRK1, MAP4K5, IGHMBP2, SPON1, LGMN, COQ7, SOS2, NXF1, DDB1, C1QTNF4, ACTC1, TDP1, BAZ1A, MAP1A, TNNT3, RPS11, PPM1A, TGFB3, ZNF106, CHRM5, TRPM1, KCNQ1, RPS13, PRKCH, MAX, MTA2, CAPN1, ECHS1, PSMA1, PPP4R4, PSMC6, KLHDC2, SLC1A2, CPT1A, CGRRF1, NPAS3, ARHGAP5, IVD
Column: 1471-2164-5-66-S1.xls-primers-Marker
Caption: sequences used as a basis for primer design, are indicated in Table 1 (see **additional file 1**)  Additional File 1Primer pairs for the studied gene fragments Accession numbers for the chicken EST sequences from which the primers were chosen are given in this Excel file  Click here for file

Paper: PMC521070
